Paper: PMC7829968
Source: Rummagene, which extracts columns of genes from supplementary tables. Genes are given as human symbols even where the study used another organism, and not in the table's order.

Column: cancers-13-00287.nxml--TAA
Genes (14): CD276, DLL3, EGFR, ERBB2, FOLH1, GPC3, GUCY2C, MSLN, MUC16, MUC17, PRAME, PSCA, SSTR2, STEAP1
